Source: Rummagene, which extracts columns of genes from supplementary tables. Genes are given as human symbols even where the study used another organism, and not in the table's order.

Genes (7): KRT1, KRT10, KRT3, KRT4, KRT5, KRT7, KRT9
Column: PUH2-4-e70041.nxml-TABLE_3-Code_in_manuscript

Paper: PMC12039362
